Paper: PMC3860262
Source: Rummagene, which extracts columns of genes from supplementary tables. Genes are given as human symbols even where the study used another organism, and not in the table's order.

Column: Presentation1.PDF-0-Site
Caption: Statistical measures of diversity (e.g., Chao**1**)  Diversity statistics calculated with Mothur. Sobs, observed richness; C1, Chao1; H', Shannon index; 1/D, inverse Simpson's index; Cov, coverage. Values in parentheses represent 95% lower and upper confidence limits, respectively, for C1, ACE, H', and 1/D. Because each OPU may be present at multiple sites the sum of Sobs at all sites is not equal to the pooled value for Sobs  Click here for additional data file
Genes (5): DIO3, HMX1, MAB21L3, MR1, TWF1
